Gene lists read by software from the paper's tables and supplementary files (Rummagene). Names were converted to human gene symbols, whatever the organism studied; row order is not kept.

Genes (637): AATF, ABCE1, ABCF1, ABCF2-H2BK1, ABCF3, ABR, ABT1, ACIN1, ACP1, ACTA1, ACTB, ADGRB1, AFG2A, AIMP2, AKAP17A, ALB, ALDOA, ALYREF, ANXA2, AP1M1, AP2A1, AP2B1, AP2M1, AP3B1, AP3D1, AP3M1, AP3S1, AP3S2, ARF1, ARF4, ARF6, ARGLU1, ARHGEF2, ARL1, ARPC4-TTLL3, ASPH, ATP2A2, ATP5F1A, ATP5F1B, ATP5F1C, B3GALT6, BAG2, BAIAP2L1, BAZ1A, BAZ1B, BMS1, BOP1, BRD1, BRD2, BRD3, BUB3, BUD13, BZW1, BZW2, C11orf98, C1orf35, CAAP1, CAND1, CAPN2, CASP14, CAVIN1, CAVIN2, CAVIN3, CCAR1, CCAR2, CCDC137, CCDC86, CCN1, CCT3, CDC5L, CDK1, CDK11B, CDK13, CDK9, CEBPZ, CFAP20, CFAP54, CFL1, CHD4, CHERP, CHTOP, CLTC, COPA, CPSF1, CPSF2, CPSF3, CPSF4, CPSF6, CRMP1, CSDE1, CSNK2A3, CSNK2B, CSTF1, CTCF, CTNNBL1, CTSD, CWC22, CWC25, DAP3, DARS1, DDB1, DDX1, DDX10, DDX17, DDX18, DDX21, DDX23, DDX24, DDX31, DDX39B, DDX3X, DDX41, DDX46, DDX47, DDX5, DDX50, DDX52, DDX54, DDX56, DEK, DHX15, DHX30, DHX35, DHX37, DHX8, DHX9, DIMT1, DIRAS2, DIS3L2, DKC1, DNAJA1, DNAJC9, DNTTIP2, DPYSL2, DPYSL3, EBNA1BP2, ECT2, EEF1A1, EEF1B2, EEF1D, EEF1E1, EEF1G, EEF2, EFHD2, EFTUD2, EIF2B4, EIF2S1, EIF2S2, EIF2S3, EIF3A, EIF3B, EIF3CL, EIF3D, EIF3E, EIF3F, EIF3H, EIF3I, EIF3K, EIF3L, EIF4A1, EIF4B, EIF5B, ELAVL1, EPB41L2, EPRS1, ESF1, FAM111A, FAU, FBL, FCF1, FGFR1, FIP1L1, FLII, FTSJ3, G3BP1, GAPDH, GAR1, GATAD2A, GATAD2B, GLIPR2, GNA12, GNL1, GNL2, GNL3, GNL3L, GPATCH4, GPATCH8, GRWD1, GSR, GTF2I, GTPBP4, H1-0, H1-10, H1-3, H1-5, H2AC21, H2AZ1, H2BC17, H2BC5, H3-7, H4C8, HADHB, HBG2, HDAC1, HDAC2, HDGFL2, HNRNPA1, HNRNPA2B1, HNRNPA3, HNRNPAB, HNRNPC, HNRNPD, HNRNPDL, HNRNPF, HNRNPH1, HNRNPK, HNRNPM, HNRNPR, HNRNPU, HNRNPUL1, HP1BP3, HSP90AB1, HSPA1A, HSPA5, HSPA6, HSPA8, HSPA9, IARS1, IGF2BP2, IL6, ILF2, ILF3, IMP3, IMP4, IPO4, IPO7, IPO9, IQGAP1, JUP, KARS1, KATNAL2, KHDRBS1, KHSRP, KIAA0825, KIF23, KNOP1, KPLCE, KPNB1, KRI1, KRR1, KRT1, KRT10, KRT14, KRT18, KRT19, KRT2, KRT5, KRT6A, KRT6B, KRT7, KRT73, KRT8, KRT85, KRT9, LACTB, LARP7, LARS1, LBR, LCN1, LDHA, LDHB, LLGL1, LLPH, LMNA, LOC102724594, LRRC59, LSG1, LSM3, LTV1, LUC7L, LUC7L2, LUC7L3, LYAR, MACROH2A1, MACROH2A2, MAGED2, MAGT1, MAK16, MAP7D1, MARS1, MATR3, MCM2, MCM3, MCM4, MCM5, MCM7, METTL13, MFAP1, MKI67, MPHOSPH10, MRPL11, MRPL21, MRPL22, MRPL38, MRPL43, MRPL44, MRPL9, MRPS15, MRPS2, MRPS22, MRPS23, MRPS5, MRPS7, MRTO4, MSN, MT-CO2, MTA2, MTHFD1, MTREX, MYBBP1A, MYH9, MYL12A, MYL6, MYO1B, NACA, NAMPT, NAT10, NEMF, NGDN, NHP2, NHSL3, NIFK, NME1, NOC2L, NOC3L, NOC4L, NOL10, NOL6, NOLC1, NOM1, NONO, NOP14, NOP16, NOP2, NOP53, NOP56, NOP58, NPM1, NQO1, NRDE2, NSA2, NSUN2, NUCLEOLIN, NUDT21, NUSAP1, OSBPL3, PABPC1, PABPC4, PAF1, PAK1IP1, PAXBP1, PCBP1, PCBP2, PCBP3, PDAP1, PDCD11, PES1, PGAM5, PHB2, PHF2, PHGDH, PKM, PLIN3, PNN, POLR1G, POP1, POP4, PPAN-P2RY11, PPIA, PPIG, PPIH, PPP1CC, PPP1R12A, PRDX1, PRDX6, PRKAA1, PRMT5, PRP4K, PRPF19, PRPF3, PRPF31, PRPF4, PRPF40A, PRPF6, PRR11, PSMA8, PSMC1, PSMC2, PSMD14, PSMD3, PTBP1, PTBP3, PUF60, PUM3, QARS1, RAB33B, RAB39A, RAB3A, RACGAP1, RACK1, RAN, RARS1, RASAL2, RBBP4, RBM14, RBM15, RBM17, RBM25, RBM27, RBM28, RBM34, RBM39, RBM7, RBMX, RCL1, RECQL, REXO4, RFC1, RIOK1, RIOX1, RNH1, RNPS1, RPL10, RPL10A, RPL11, RPL12, RPL13, RPL13A, RPL14, RPL15, RPL17-C18orf32, RPL18, RPL18A, RPL19, RPL21, RPL22, RPL23, RPL23A, RPL24, RPL26, RPL26L1, RPL27, RPL27A, RPL28, RPL29, RPL3, RPL30, RPL31, RPL32, RPL35, RPL35A, RPL36, RPL36A-HNRNPH2, RPL37A, RPL38, RPL39, RPL4, RPL5, RPL6, RPL7, RPL7A, RPL7L1, RPL8, RPL9, RPLP0, RPLP2, RPN1, RPP38, RPS11, RPS12, RPS13, RPS14, RPS15, RPS15A, RPS16, RPS17, RPS18, RPS19BP1, RPS2, RPS20, RPS23, RPS24, RPS25, RPS3, RPS3A, RPS4X, RPS6, RPS7, RPS8, RPS9, RPSA, RRP1, RRP12, RRP15, RRP1B, RRP7A, RSL1D1, RTCA, RTCB, RTF1, RUVBL2, S100A7, S100A8, S100A9, SAP30BP, SART1, SBSN, SDAD1, SEPTIN2, SEPTIN6, SEPTIN9, SERPINB12, SF3B1, SF3B2, SF3B3, SF3B4, SFMBT1, SFPQ, SFSWAP, SLC25A5, SLC25A6, SLTM, SLX9, SMARCA5, SMARCB1, SMC2, SMC3, SMC4, SNRNP40, SNRPA, SNRPA1, SNRPD3, SNRPN, SON, SPOUT1, SQOR, SQSTM1, SRBD1, SREK1, SRP68, SRP72, SRPK1, SRPK2, SRRM1, SRRM2, SRSF1, SRSF11, SRSF3, SRSF5, SRSF6, SRSF7, SRSF8, SRSF9, SSRP1, STEEP1, STT3B, SUB1, SUGP2, SUPT16H, SURF6, SYNCRIP, TAF1C, TAF1D, TAF2, TAF6, TAGLN2, TAOK1, TAOK2, TAOK3, TBC1D10B, TCERG1, TCOF1, TCP1, TEX10, TFIP11, THOC6, THRAP3, TMPO, TOP1, TOP2A, TOP2B, TPM1, TRIM28, TRIOBP, TSLIG3A, TSR1, TUBA1C, TUBA4A, TUBB, TUBB2A, TUBB3, TUBB4B, TUFM, U2AF2, U2SURP, UACA, UBA52, UBTF, UCHL1, UPF2, UPF3B, UTP11, UTP14A, UTP18, UTP20, UTP23, UTP3, VAPA, VCP, VDAC2, VIM, WDR1, WDR12, WDR3, WDR33, WDR6, WDR77, YBX1, YBX3, YWHAE, YWHAZ, ZC3HAV1, ZCCHC4, ZCCHC8, ZFP91, ZNF22, ZRANB2
Column: 41417_2022_492_MOESM5_ESM.xlsx-result-Unnamed_1
Caption: and we found that 80 potential proteins may specifically bind to circ_0006156 (Supplemental Table **3**)  Supplemental Table 3

Genes (1563): AAGAB, AASS, ABCA1, ABCA10, ABCA3, ABCA5, ABCC1, ABCC4, ABCD3, ABHD2, ABI1, ABI2, ABL2, ABLIM1, ACACA, ACACB, ACAP2, ACER2, ACOT9, ACP3, ACSL3, ACSM1, ACTG2, ACTN2, ACTR10, ACTR6, ACVR2A, ACYP2, ADAM17, ADAM22, ADAMTSL1, ADARB1, ADGRL2, ADPGK, AEBP2, AFAP1, AFF1, AFG3L2, AFTPH, AGGF1, AGK, AKAP10, AKAP13, AKAP9, AKR1A1, AKT3, ALDH1A2, ALG8, ALS2, AMBRA1, AMD1, AMFR, AMY2B, ANK1, ANK3, ANKAR, ANKHD1, ANKHD1-EIF4EBP3, ANKRA2, ANKRD13C, ANKRD27, ANKS1B, ANO4, ANO5, ANO6, AP1G1, AP2A2, AP3S1, AP3S2, APBB2, APOOL, APPBP2, APPL1, ARCN1, ARF4, ARFGAP3, ARFGEF1, ARFGEF2, ARHGAP10, ARHGAP12, ARHGAP17, ARHGAP26, ARHGAP29, ARHGAP32, ARHGAP8, ARHGEF12, ARHGEF19, ARHGEF28, ARHGEF3, ARHGEF7, ARID1B, ARID2, ARIH1, ARL1, ARL15, ARL8B, ARMH3, ARPIN-AP3S2, ASAP1, ASB3, ASH1L, ASPH, ASXL1, ATAD1, ATAD2B, ATF6, ATG5, ATG7, ATM, ATOSA, ATP11B, ATP23, ATP2B4, ATP2C1, ATP5F1C, ATP5PD, ATP6V0A1, ATP8A1, ATP9A, ATP9B, ATRNL1, ATXN1, ATXN10, ATXN2, ATXN3, ATXN7, B3GLCT, B4GALT5, BABAM1, BACH1, BACH2, BAG3, BANP, BARD1, BAZ1A, BBS9, BBX, BCAR3, BCL11B, BCL2L13, BFAR, BICD1, BIN1, BIRC2, BIRC6, BKGD, BMERB1, BMP1, BMPER, BMPR1B, BMPR2, BNC2, BNIP3L, BOC, BPTF, BRAF, BRAP, BRPF3, BRWD1, BRWD3, BTAF1, BTBD10, C1orf116, C2CD5, C6orf136, C8orf76, CACHD1, CACNA1C, CACNA2D1, CACNB2, CACUL1, CAD, CAMK2D, CAMK2G, CAMKMT, CAMLG, CAMSAP1, CAMSAP2, CAMTA1, CAP1, CAP2, CAPRIN1, CAPZA1, CARF, CARM1, CARNMT1, CBFA2T2, CBFB, CBL, CBR4, CCAR1, CCDC102A, CCDC126, CCDC149, CCDC180, CCDC7, CCDC9, CCDC91, CCNY, CCNYL1, CCSER2, CCT2, CCT3, CCZ1, CCZ1B, CD109, CD2AP, CD99, CD99L2, CDC14A, CDC14B, CDC27, CDC40, CDC42BPA, CDC42BPB, CDIN1, CDK14, CDK17, CDK8, CDKAL1, CDKL3, CDKL5, CDYL, CDYL2, CEBPZOS, CEP112, CEP128, CEP192, CEP43, CEP70, CEP95, CERS6, CFAP97, CFLAR, CGNL1, CHD1L, CHD2, CHEK2, CHN1, CHORDC1, CHPT1, CHSY1, CIRBP, CIZ1, CLASP1, CLASP2, CLEC16A, CLIP2, CLIP4, CLK1, CLNS1A, CNIH4, CNN1, CNN2, CNOT1, CNOT2, CNOT6, CNOT6L, COA1, COCH, COG1, COG2, COG3, COG5, COL4A5, COMMD1, COP1, COPA, COPG1, CORO1C, COX5A, CPEB3, CPLANE1, CPQ, CPT1A, CRCP, CREB3L2, CREBBP, CREG1, CRIM1, CRKL, CRPPA, CSNK1G3, CSPP1, CSRNP2, CSTF3, CTBP1, CTBP2, CTC1, CTCF, CTNNA1, CTNNBIP1, CUL2, CUL3, CUL5, CUX1, CWC22, CYP2J2, DAAM1, DAP3, DAPK2, DBP, DCAF6, DCBLD2, DCHS2, DCLK1, DCLK2, DCTN6, DDI2, DDX17, DDX19B, DDX3Y, DDX50, DDX6, DENND1A, DENND1B, DENND3, DENND4A, DENND4C, DENND5B, DEPDC5, DERL1, DGKB, DGKD, DGKE, DHDDS, DHRS3, DHRSX, DHTKD1, DHX34, DIP2B, DIP2C, DISC1, DLAT, DLG1, DMD, DMXL1, DNA2, DNAAF11, DNAAF5, DNAAF9, DNAI4, DNAJB12, DNAJC3, DNASE2, DNM2, DOCK1, DOCK11, DOCK5, DOP1B, DPY19L1, DPY19L2, DPY30, DPYD, DRAM1, DRC8, DTWD2, DUSP22, DYM, DYNC1H1, DYNC1I1, DYNC2H1, DYRK1A, ECPAS, EDC3, EEA1, EEF1AKMT1, EEF2K, EEFSEC, EFL1, EFR3A, EGLN1, EGLN3, EHBP1, EIF2AK2, EIF3H, EIF4E2, EIF4G3, ELF2, ELK4, ELMOD3, ELP3, EMB, EMC2, ENAH, ENGASE, EP300, EPB41L4A, EPB41L5, EPDR1, EPHA3, EPHB4, EPS15, ERBB2, ERBIN, ERC1, ERCC6L2, ERGIC1, ERI3, ERMARD, ERP44, ESCO1, ESRP1, ESYT2, ETFA, EVC2, EXOC2, EXOC6B, EXOSC1, EXOSC10, EYA1, EYA2, EZH1, FAF1, FAM114A2, FAM117B, FAM120A, FAM120B, FAM135A, FAM13B, FAM169A, FAM185A, FAM193B, FAM20B, FAM228B, FAM76A, FAN1, FANCL, FARP1, FARS2, FARSA, FAT3, FBLN1, FBRS, FBRSL1, FBXL13, FBXL17, FBXL2, FBXO11, FBXO31, FBXO7, FBXW4, FBXW7, FCHO2, FCHSD2, FGD1, FGD4, FGFR1, FGFR2, FGGY, FHIP1A, FIP1L1, FKBP5, FKBP8, FKBP9, FLOT1, FMNL2, FNBP1, FNDC3A, FNDC3B, FNIP1, FNTA, FOCAD, FOXJ3, FOXK2, FOXP1, FRY, FRYL, FTO, FUT8, G3BP1, GABPB1, GABPB2, GALK2, GAPVD1, GARNL3, GAS2, GAS7, GATAD2B, GBE1, GBF1, GCAT, GCLM, GCN1, GDAP2, GDI2, GFM2, GFOD2, GFPT1, GIGYF2, GIN1, GK5, GLB1, GLCCI1, GLG1, GLIS2, GLIS3, GLRX2, GLRX3, GLS, GMPS, GNA14, GNAQ, GNB1, GNB4, GOLGA4, GOLPH3, GON4L, GOSR1, GPATCH1, GPATCH2L, GPBP1, GPBP1L1, GPHN, GPLD1, GPN3, GPR107, GPR161, GRAMD4, GRB10, GREB1L, GRHL2, GRHPR, GRIP1, GRK3, GSE1, GSK3B, GSR, GTF2F2, GTF2H3, GTF2I, GTF2IRD2, GTPBP10, GUCY1A1, GUCY1A2, GUSB, H2AZ2, HACD1, HACE1, HAGH, HDAC11, HDAC9, HEATR5A, HEATR5B, HECTD1, HECTD2, HECTD4, HERC1, HERC4, HERPUD2, HFM1, HIBADH, HIF1A, HIF3A, HIKESHI, HIPK3, HMG20A, HMGCS1, HNRNPC, HNRNPLL, HNRNPM, HOMER1, HOOK3, HP1BP3, HPS4, HPS5, HSDL2, HSPA4, HSPA9, HSPE1, HSPG2, HTT, HUWE1, HYCC1, HYCC2, HYDIN, IBTK, ICA1, ICE2, IDE, IFNGR2, IFT38, IFT43, IFT46, IFT81, IGF1R, IGF2R, IKBKB, ILKAP, ILRUN, INO80, INPP5B, INTS2, INTS6L, INTU, IPO11, IPO7, IQCK, IQGAP1, ISOC1, ITCH, ITFG2, ITGA1, ITGA7, ITGA8, ITGAL, ITGB6, ITIH5, ITPA, ITPRID2, ITSN1, JAZF1, KANK2, KANK3, KANSL1, KANSL1L, KANSL2, KATNAL1, KCNK2, KCNMA1, KCNN2, KCTD3, KDM1A, KDM1B, KDM3B, KDM4B, KDM4C, KDM8, KHDC4, KIAA0319L, KIAA1217, KIDINS220, KIFAP3, KLHDC10, KLHL24, KLHL3, KLHL8, KMT2C, KMT2E, KPNA3, KPNA5, KPNB1, KRABD5, KREMEN1, KRIT1, KTN1, L3MBTL4, LAMA2, LARGE1, LARP4, LBR, LCLAT1, LCOR, LCORL, LDAH, LDB2, LDLRAD3, LEPROTL1, LETMD1, LIFR, LINS1, LMBR1, LMO7, LPAR1, LPAR3, LPGAT1, LPIN1, LPP, LRBA, LRCH1, LRCH3, LRIG1, LRP1B, LRP5, LRP6, LRRFIP1, LRRFIP2, LSM14A, LTBP1, LTBP4, LUC7L3, LUZP2, LYPLAL1, LYST, LZIC, MAGI2, MALT1, MAN2A1, MANBA, MAP2K4, MAP2K5, MAP3K1, MAP3K13, MAP3K4, MAP3K5, MAP3K9, MAP4K3, MAP7, MAPK8, MAPK9, MAPKAP1, MARCHF6, MARK3, MARK4, MATR3, MB, MBNL1, MBOAT2, MBTD1, MCCC1, MCCC2, MCTP1, MCTP2, MCU, MDM2, ME1, ME2, MED12L, MED13, MED13L, MED30, MEF2A, MEMO1, MERTK, METTL3, METTL6, METTL8, MFN2, MFSD11, MFSD8, MGA, MGAT5, MGLL, MGRN1, MGST2, MIA2, MIB1, MICU2, MID1, MID2, MIGA1, MIMS1, MINDY3, MIPOL1, MITD1, MKLN1, MLIP, MLLT10, MLYCD, MORC3, MORN2, MPHOSPH8, MPPED2, MRAP2, MRPL2, MRPS35, MRTFA, MSRB3, MTCH2, MTCL1, MTDH, MTMR1, MTMR10, MTMR3, MTO1, MTPAP, MTR, MTRF1, MTUS1, MTX2, MVB12B, MVP, MYH10, MYH11, MYLK, MYO15B, MYO1C, MYO5A, MYO5B, MYO9A, MYO9B, MYOCD, MYOF, MYOM1, MYOT, MYPN, N4BP2L2, NAB1, NANS, NARS2, NAV2, NAXD, NBAS, NBEAL1, NCAPD3, NCBP3, NCEH1, NCOA1, NCOA2, NCOA6, NCOR1, NCOR2, NDRG3, NDUFA10, NDUFA13, NDUFB2, NDUFS1, NDUFS4, NEB, NEDD4L, NEK1, NEK7, NEK9, NEO1, NF1, NF2, NFAT5, NFATC3, NFIB, NFIC, NFIX, NFKB1, NFX1, NFYB, NFYC, NIPAL3, NIPBL, NIPSNAP2, NKIRAS1, NLK, NMD3, NMNAT1, NNT, NOL10, NOM1, NOX4, NPAS2, NPAS3, NPAT, NPEPPS, NPHP1, NPNT, NPRL3, NR1D2, NR2F2, NRDC, NRF1, NRIP1, NRXN3, NSD1, NSD2, NSD3, NSUN2, NTRK2, NUCB1, NUDC, NUP133, NUP153, NUP155, NUP210L, NUP35, NUP42, NUP43, NUP54, NUP98, NXPE3, OAT, ODR4, OGDH, OGG1, OMA1, ORC4, ORC5, OSBPL10, OSBPL11, OSBPL1A, OSBPL9, OSGEPL1, PABPC1, PACSIN2, PAFAH1B2, PAIP2, PAK1IP1, PAK2, PALLD, PAN3, PAPOLA, PAPSS1, PARD3, PARD3B, PARL, PARN, PARP12, PARP8, PARVA, PATL1, PBX3, PCCA, PCDH7, PCGF6, PCMT1, PCMTD1, PCNT, PDCD11, PDE11A, PDE3B, PDE4B, PDE4D, PDE5A, PDE7A, PDE7B, PDE8A, PDIA3, PDIA4, PDIA6, PDLIM3, PDLIM5, PDS5A, PDS5B, PDXDC1, PDZRN3, PDZRN4, PER2, PER3, PEX13, PEX3, PEX6, PGAP3, PGM5, PGPEP1, PHC3, PHF21A, PHF7, PHF8, PHIP, PHKB, PHKG1, PHLDB2, PI4KB, PIAS1, PIAS2, PICALM, PIGN, PIK3C3, PIK3CA, PIK3CB, PIK3R3, PIKFYVE, PILRB, PIP5K1A, PIP5K1C, PITPNB, PKN1, PLCD4, PLCE1, PLEKHA5, PLEKHM1, PLEKHM2, PLEKHM3, PLOD2, PLPBP, PLPP1, PLXNC1, PMS1, PNRC1, POLB, POLD1, POLI, POLR2A, POLR3C, POM121, POMT1, PPA2, PPHLN1, PPIG, PPIL2, PPM1B, PPM1D, PPP1CB, PPP1R13B, PPP2CA, PPP2R3C, PPP2R5C, PPP3CA, PPP3CB, PPP3CC, PPP4R1, PPP4R3A, PPP6R2, PPP6R3, PRDM4, PRELID2, PREX2, PRH1, PRIM2, PRKACB, PRKAR1B, PRKCB, PRKRIP1, PRMT2, PRMT5, PRR5-ARHGAP8, PRRC2B, PRRC2C, PRSS12, PRUNE1, PRUNE2, PSD3, PSEN1, PSMA4, PSMA7, PSMB1, PSMC2, PSMD1, PSMD5, PSME3, PSME4, PTBP3, PTGES3, PTGR1, PTK2, PTN, PTP4A2, PTPN11, PTPN12, PTPN13, PTPN22, PTPN4, PTPRA, PTPRM, PTTG1IP, PUM1, PUM2, PXYLP1, PYGM, QDPR, QKI, QTMAN, R3HCC1L, R3HDM1, R3HDM2, RAB11FIP1, RAB18, RAB23, RAB2A, RAB31, RAB3D, RAB3GAP2, RAB3IP, RAB5A, RAB6A, RAB7A, RABGAP1, RAD23B, RAD54L2, RALBP1, RALY, RANBP17, RANBP2, RAP1B, RAPGEF2, RAPGEF5, RARS1, RASA2, RASGRP1, RBAK, RBAK-RBAKDN, RBFOX1, RBFOX2, RBM14-RBM4, RBM23, RBM33, RBM39, RBM5, RBM6, RBMS2, RBPMS, RBX1, RCAN3, RCL1, RDH11, RELB, RELL1, REPS1, REPS2, RERE, REV1, REV3L, REXO4, RFC1, RFC4, RGPD5, RGPD6, RHBDD1, RHEB, RHOBTB3, RHOT1, RHPN2, RICTOR, RILPL1, RIMS1, RIMS2, RIPK1, RLF, RMDN3, RNASEH2B, RNF10, RNF13, RNF138, RNF169, RNF180, RNF19B, RNF216, RNF217, RNF38, ROR1, RPA1, RPAP2, RPN2, RPRD1B, RPS6KA5, RPS6KB1, RPS6KC1, RREB1, RSBN1L, RSF1, RSL1D1, RSRC1, RSU1, RTN4, RTN4IP1, RUFY2, RUSC2, RYK, RYR1, SAFB, SAFB2, SAMD3, SAMD4A, SANBR, SASH1, SAV1, SBNO1, SCAF8, SCAMP1, SCAP, SCARF1, SCCPDH, SCFD1, SCLT1, SCMH1, SCNM1, SCYL2, SDAD1, SDF4, SDHA, SDHAF2, SEC11A, SEC23A, SEC23IP, SEC24B, SEC31A, SEC63, SECISBP2, SELENOI, SEMA3C, SENP2, SENP6, SEPTIN10, SETBP1, SETD2, SETD3, SFMBT1, SFMBT2, SGCG, SGPL1, SH3D19, SH3PXD2A, SHANK2, SHKBP1, SHPRH, SHQ1, SIAE, SIPA1L1, SIRAL2, SIRT5, SLC10A7, SLC11A2, SLC12A2, SLC14A2, SLC15A4, SLC16A10, SLC1A4, SLC20A2, SLC22A3, SLC25A16, SLC25A24, SLC25A26, SLC25A36, SLC30A6, SLC30A7, SLC33A1, SLC35D2, SLC35F5, SLC37A3, SLC38A1, SLC38A10, SLC38A9, SLC39A8, SLC43A1, SLC44A4, SLC45A4, SLC4A1AP, SLC4A4, SLC4A7, SLC60A2, SLC8A1, SLCO5A1, SLF2, SLMAP, SLTM, SMAD2, SMAD4, SMAD5, SMARCA5, SMARCC1, SMARCD1, SMC3, SMG1, SMO, SMTN, SND1, SNTB2, SNX1, SNX11, SNX13, SNX14, SNX2, SNX25, SNX5, SNX6, SOAT1, SOBP, SOCS7, SOD2, SORBS1, SOS2, SOX13, SPAG16, SPAG9, SPAST, SPATA6, SPATS2, SPATS2L, SPDYA, SPECC1L, SPG11, SPG21, SPIDR, SPPL2A, SPPL3, SRBD1, SRCAP, SRF, SRSF4, SSBP2, SSH2, STAM, STAMBPL1, STAU2, STK3, STK39, STK40, STRN3, STT3B, STX17, STX1A, STX5, STX6, STXBP3, STXBP4, STXBP5, STYXL1, SUCLG2, SUCO, SUMF1, SUN1, SUPT5H, SUZ12, SVIL, SWT1, SYMPK, SYNE1, SYTL3, TACC1, TADA2A, TAF2, TAMM41, TANGO6, TANK, TARS3, TAS2R14, TASOR, TASOR2, TAX1BP1, TBC1D12, TBC1D14, TBC1D19, TBC1D23, TBC1D5, TBC1D9B, TBCD, TBCE, TBCEL, TBCK, TBK1, TCEA1, TCF12, TCF4, TCTN1, TDRD3, TEAD1, TECRL, TENM3, TENT2, TERF2, TEX2, TFDP2, THADA, THRB, TIMM23, TIMMDC1, TIPARP, TLCD4, TLCD4-RWDD3, TLK1, TM7SF3, TMCC1, TMEFF1, TMEFF2, TMEM106B, TMEM116, TMEM131, TMEM131L, TMEM135, TMEM138, TMEM161B, TMEM164, TMEM165, TMEM181, TMEM192, TMEM245, TMEM268, TMEM38A, TMEM38B, TMEM41B, TMEM50A, TMEM59, TMEM65, TMOD2, TMPRSS2, TMTC1, TMTC2, TMX4, TNFRSF21, TNIK, TNKS2, TNPO1, TNPO3, TNRC6C, TNS2, TOM1L2, TOP6BL, TOR1AIP1, TP53BP2, TPK1, TPM1, TPM2, TPP2, TPST1, TRA2B, TRAF5, TRAPPC6B, TRAPPC8, TRDN, TRIM2, TRIM33, TRIM37, TRIM72, TRIO, TRIP10, TRIT1, TRNT1, TRPM7, TRRAP, TRUB1, TSEN2, TSG101, TSLIG1, TSN, TSPAN1, TSPAN15, TTBK2, TTC13, TTC28, TTC3, TTC39C, TTLL1, TTN, TUBGCP3, TUBGCP4, TULP3, TUSC3, TUT4, TUT7, TVP23C-CDRT4, TXNL4B, TYW1B, UACA, UBA2, UBAC2, UBAP2, UBE2D2, UBE2F, UBE2G1, UBE2R2, UBE3A, UBE3C, UBE4B, UBQLN1, UBR1, UBR2, UBR3, UBR4, UBR5, UBXN2A, UBXN7, UCHL3, UGGT1, UGP2, UHRF2, UIMC1, UNC13B, UNC45B, UNC5D, UQCC1, UQCRC2, URI1, USP13, USP14, USP22, USP25, USP28, USP30, USP31, USP33, USP34, USP4, USP48, USP54, USP9Y, UTP18, UTRN, UXS1, VAMP3, VAPA, VAPB, VASP, VIRMA, VMP1, VPS13A, VPS13B, VPS13C, VPS35, VPS35L, VPS36, VPS50, VPS53, VRK2, VRK3, VWA8, WASHC3, WDPCP, WDR1, WDR37, WDR41, WDR7, XPNPEP3, XPO1, XPO6, XPR1, XRCC5, XRN1, XRN2, XRRA1, XYLT1, YAF2, YIPF1, YME1L1, YPEL2, YTHDC2, YWHAE, YWHAZ, YY1AP1, ZBTB11, ZBTB20, ZBTB44, ZBTB46, ZBTB49, ZC3H12C, ZC3H7A, ZC3H7B, ZC3HC1, ZCCHC4, ZCWPW2, ZDBF2, ZDHHC20, ZDHHC21, ZDHHC4, ZEB1, ZFAND6, ZFPM2, ZFX, ZFY, ZHX3, ZKSCAN1, ZMYM4, ZMYND11, ZNF124, ZNF208, ZNF236, ZNF277, ZNF292, ZNF362, ZNF385B, ZNF385D, ZNF426, ZNF44, ZNF462, ZNF483, ZNF532, ZNF568, ZNF585B, ZNF587, ZNF607, ZNF608, ZNF609, ZNF626, ZNF638, ZNF652, ZNF680, ZNF717, ZNF766, ZNF81, ZNF823, ZNF827, ZNF83, ZNF91, ZNG1A, ZRANB1, ZSWIM5, ZSWIM6, ZZEF1
Column: 41417_2022_492_MOESM3_ESM.xlsx-at_least_one_sample_count_10-geneName
Caption: using two pairs of PCa and matched adjacent nontumor tissue samples. A total of 2**1**  Supplemental Table 1

Paper: PMC9663304
